Gene lists read by software from the paper's tables and supplementary files (Rummagene). Names were converted to human gene symbols, whatever the organism studied; row order is not kept.

Genes (7): NANOG NKX3-2 POU5F1 SOX2 SOX5 SOX6 SOX9
Column: 12015_2016_9708_MOESM1_ESM.docx-0-Pluripotency_genes
Caption: cDNA samples were analyzed for genes of interest and for the reference gene GAPDH (05-**1**)  (DOCX 13 kb)

Paper: PMC5380716
